Gene lists read by software from the paper's tables and supplementary files (Rummagene). Names were converted to human gene symbols, whatever the organism studied; row order is not kept.

Genes (194): ABTB3 ADORA1 ADRB3 AGPAT1 ALCAM AMOTL2 APBB2 ARFGEF1 ARHGAP31 ARK2C ARSI ATP5MC2 AUP1 BARX2 C11orf87 C1orf122 C2CD2L C3orf18 CACNA1D CAD CADPS CALB2 CAMK2D CCDC6 CCER1 CDC42EP3 CELSR3 CIAO2A COL11A2 COL1A1 COL4A6 CPNE5 CRHR1 CXCL16 CXCR4 CYP1B1 CYP26A1 CYP26B1 DALRD3 DDAH2 DDIAS DDIT3 DLGAP1 DMRTA2 DNAH2 DNAJB5 DPF3 DPYSL5 DUSP4 DZIP1 EBF1 EDC4 EDIL3 EFCAB11 EFCC1 EFNA5 EPHB6 EPOR ERBB4 ESRRG EXPH5 FAT4 FGF14 FGF9 FOS FOXP2 FRMD5 GABRB1 GDNF GEMIN6 GFRA2 GLI2 GNL1 GPR50 GPR6 GRIN2A GSK3A HELT HIF1AN HS3ST2 HS3ST3A1 HSPB1 HTR1A IRX3 ITPR3 KANK4 KCNA1 KCNA5 KCNK12 KCNQ4 KCNQ5 KCNS3 KDM3B LHFPL4 LIMD1 LMX1A LRP2 LURAP1L LYPD1 LZTS2 MAP3K11 MAPT MDGA1 MEA1 MLF2 MLLT3 MNT NDFIP1 NDUFAF4 NELFE NFATC4 NKX2-8 NPR3 NT5DC2 NXPH1 P3H4 PABPC5 PANK4 PAX5 PCDH1 PCDH8 PCDHA11 PCDHGB4 PDE3A PDE4D PDZRN4 PFKFB2 PGR PHAF1 PIK3R5 PITX3 PNMA2 PODN POLG PPM1J PPP1R14B PPRC1 PRDM13 PRKG1 PROK2 PRPH PSAT1 PSD PSME2 PTPRG RAB24 RAB3C RET RFX4 RGS14 RGS7BP RIPOR1 RND3 RNF220 RNF44 RPP25 RXFP3 SEMA5B SEMA6A SEMA6D SGCE SH3PXD2A SHROOM1 SLC17A7 SLC30A3 SLC38A3 SLC7A10 SLCO2A1 SMAD6 SMARCA2 SOWAHB SPNS2 SPSB4 STARD10 SYT5 SYT6 TBX2 TLE3 TMEM102 TMEM143 TMEM150C TMEM163 TMTC2 VARS2 VASH2 VCAN VIM VPS52 WNT1 WNT6 WRAP73 ZIC1 ZNF319 ZNF668
Column: supp_gr.225896.117_Supplemental_Tables.xlsx-Table_S5-Unnamed_4; supp_gr.225896.117_Supplemental_Tables.xlsx-Table_S5-Unnamed_5
Caption: Supplemental Material

Paper: PMC5793779
